Gene lists read by software from the paper's tables and supplementary files (Rummagene). Names were converted to human gene symbols, whatever the organism studied; row order is not kept.

Genes (9): ADAMTS8, CCN2, COL12A1, GAPDH, ICAM1, ID3, ITGB4, TIMP3, TNC
Column: 1471-2407-13-291-S1.xlsx-Sheet1-Gene
Caption: ready-to-use Array Human Extracellular Matrix & Adhesion Molecules 96-well Plate (Applied Biosystems; Catalog number, 44**1**)  Additional file 1: Table S1Primer sequences and parameters for reverse transcriptase polymerase chain reaction  Click here for file

Genes (42): ANOS1, CTNNA1, CTNNB1, CTNND1, CTNND2, ECM1, FN1, ICAM1, ITGA1, ITGA2, ITGA3, ITGA4, ITGA5, ITGA6, ITGA7, ITGA8, ITGAV, ITGB1, ITGB4, ITGB5, LAMA1, LAMA3, LAMB1, LAMC1, MMP1, MMP11, MMP14, MMP15, MMP16, MMP2, NCAM1, SELE, SELL, SPARC, SPG7, THBS1, THBS3, TIMP1, TIMP2, TIMP3, TNC, VTN
Column: 1471-2407-13-291.pdf-13-CTGF

Paper: PMC3686661
